Source: Rummagene, which extracts columns of genes from supplementary tables. Genes are given as human symbols even where the study used another organism, and not in the table's order.

Genes (111): RUNX1T1 LIFR EZH2 FAM47C INPP4B RECQL4 SHPRH ERBB4 MED12 MGA HFM1 IGF1R POLM PTPRD MECOM MAGI1 HLA-C RBM10 TNFAIP3 ZNRF3 SPTA1 PTEN FOXL2 RNF43 KMT2C PRDM9 KMT2D POLE PIK3R2 ATM GEN1 FBXW7 ABCB11 NOTCH2 RAD50 REV3L PAX3 CYP2D7 ZFHX3 HMCN1 RAD54B TP63 CREBBP POLQ GAS7 PTPN13 APC ATRX DIS3 JAK1 LRP1B TP53BP1 AURKA COL7A1 CARD11 JMJD1C FAT1 CDK12 FGFR3 MDC1 NCOR1 NDRG1 TYK2 FAN1 TCF7L2 ARID1A BCOR BRIP1 PRKDC SETD2 BRCA1 SUZ12 NRG3 IDH2 BRAF HLA-A PHOX2B AFF3 POLD1 TSC1 RIF1 AXL PAX5 TP53 AR PBRM1 ATXN2 HFE PMS2 NOTCH4 GLI1 SOX9 MYCN KMT2A AXIN2 JUN TET2 EP300 SMAD4 POLD3 NOTCH3 FLT4 NAB2 ROS1 PTCH1 ACVR2A CTNND2 EPHB1 IRS2 FLCN TOP2A
Column: jgo-17-04-225-supplementary.pdf-2-Unnamed_0

Genes (106): HLA-G AMER1 BUB1B AXIN1 PML CD79A CACNA1D BAP1 PRSS1 ATP1A1 RNF8 B2M THBS2 SMAD2 POLN SPEN CHD4 ZNF750 CDKN2A SKIDA1 CDKN1B ARHGAP5 RNF213 PRSS3 PRDM16 CAMTA1 CDH10 PRDM7 ETV4 TERT BIRC2 RB1 FAM47B SLX4 RPA3 XRCC1 TRAF7 RAD9A XRCC2 SDHA CUL4A TCF3 TSHR PRDM1 CBL CBFB DROSHA BRCA2 SOCS1 XPO1 DDR1 SMARCA4 AREG RUNX2 BCL11A SUFU RMI2 ASXL2 BCL11B TSC2 AKT1 PPP4R3A CHD1 ELOA RET RAD21 CDKN1C RUNX1 TELO2 PILRB ZNF722 PLXNA1 PDCD1LG2 STAT3 THAP11 VWF PMS1 SPO11 RXRA TOP1 PLCG2 CIC SMARCA2 SPRTN ATR SETMAR AFF4 BAZ1A PTPN11 CANT1 CHEK1 EPHA2 CASP8 BLM RAD51 PTPRT ARAF SUPT20HL1 CDK6 TFE3 SRP68 RASA1 ARID2 ATP2B3 DNMT1 UBE2NL
Column: jgo-17-04-225-supplementary.pdf-2-Gene

Genes (93): FANCB EZR NRG2 HTT HIP1 FUBP1 ERRFI1 MSH6 MUS81 EGFR FAH ITGAV IL7R NRG1 CUX1 KDR DENND4B IL6ST ELF3 MSH3 EPHA7 GATA3 NCOR2 NOTCH1 FANCE PAK1 EIF2B1 CRTC3 CYP17A1 PDGFB DNMT3A PER2 LIG3 GLI3 MTOR FAAP100 PARP3 FOXA1 ACKR3 HLA-DQA1 NONO CUL3 FOXP1 NOTCH2NLB FAT4 FAM47A MDM2 JAK3 PIK3R1 DICER1 CNOT3 PDGFRA CIITA GSK3B NSD2 CUL1 HLTF PDCD1 GRIN2A CLTCL1 NSD3 MSH5 DIS3L2 IGF2 NTHL1 CTCF CREB3L2 PCDH9 NUDT1 MET NOTCH2NLR NOTCH2NLC GNA13 MCL1 NBN KCNN3 DMC1 EXT2 CYLD ERCC8 GATA2 CRTC1 ENDOV FAM135B ERCC3 MSH4 DPYD KLF4 NF1 MMS19 DOCK8 EED OGG1
Column: jgo-17-04-225-supplementary.pdf-2-Gene_1

Paper: PMC13546584
